Paper: PMC9062482 (part 2 of 5)
Source: Rummagene, which extracts columns of genes from supplementary tables. Genes are given as human symbols even where the study used another organism, and not in the table's order.

Column: mmc5.xlsx-KO1_RI-GeneID
Caption: Supplemental Table S5
Genes (2461): AAAS, AACS, AAMP, AASS, ABCA2, ABCA7, ABCB6, ABCB8, ABCC10, ABCC5, ABCC8, ABCD4, ABCF3, ABCG1, ABCG4, ABHD1, ABHD11, ABHD14A-ACY1, ABHD16A, ABHD17A, ABL2, ABTB1, ACAA1, ACAD11, ACAD8, ACAD9, ACADVL, ACBD4, ACCS, ACD, ACHE, ACP2, ACP6, ACTB, ACTG1, ACTL6B, ACTR10, ACTR1B, ACTR3, ACVR2B, ACY1, ADA, ADA2, ADAM17, ADAM8, ADAMTS1, ADAMTS10, ADAR, ADARB1, ADCK5, ADCY3, ADCY6, ADD1, ADGRB2, ADGRE5, ADHFE1, ADM, AEBP1, AFTPH, AGER, AHCY, AKAP1, AKAP8L, AKNA, AKR1B1, AKR1C1, AKR1C2, AKT1, AKT2, ALAD, ALDH16A1, ALDH3A1, ALDH3A2, ALDH4A1, ALG10, ALG9, ALKBH2, ALKBH6, ALPK1, ALS2CL, AMBRA1, AMD1, AMDHD2, AMHR2, AMT, AMZ2, ANAPC4, ANAPC5, ANK3, ANKHD1-EIF4EBP3, ANKLE1, ANKRD11, ANKRD13B, ANKRD13D, ANKRD28, ANKRD36B, ANKRD52, ANKRD54, ANKS3, ANKZF1, ANO7, ANO9, ANXA4, ANXA5, ANXA6, AP1G1, AP1G2, AP3B2, AP3D1, AP5Z1, APAF1, APBA3, APBB1, APBB3, APC2, APEH, APEX1, AQP3, AQR, ARAP1, ARAP3, ARF1, ARF5, ARFGAP1, ARFRP1, ARGLU1, ARHGAP21, ARHGAP23, ARHGAP26, ARHGAP27, ARHGAP32, ARHGAP33, ARHGAP35, ARHGAP4, ARHGAP45, ARHGAP9, ARHGDIA, ARHGEF1, ARHGEF16, ARHGEF18, ARHGEF4, ARHGEF40, ARID1A, ARID5A, ARL16, ARL2, ARL6IP4, ARL8A, ARMC10, ARMC5, ARMH1, ARPC3, ARRDC1, ARSA, ARSJ, ASAH1, ASB13, ASCC2, ASIC3, ASPG, ASPSCR1, ASTE1, ASTN2, ASXL1, ATAD3B, ATAT1, ATF3, ATF4, ATG13, ATG16L1, ATG16L2, ATG4B, ATG4D, ATG9A, ATOSB, ATP13A1, ATP13A2, ATP1A3, ATP5F1D, ATP5MC1, ATP6AP2, ATP6V0B, ATP6V1B2, ATP7B, ATRIP, ATRX, ATXN2L, ATXN7L2, AUP1, AVIL, AXIN1, AZIN2, B2M, B3GALNT1, B4GALNT1, B4GALNT3, B4GALNT4, B4GALT3, B9D1, BAIAP3, BAP1, BAX, BAZ2A, BBS1, BBS2, BCAM, BCKDHA, BCKDK, BCL2L11, BCL3, BCLAF1, BCO2, BCS1L, BDH2, BECN1, BEST1, BHLHE40, BICD2, BICDL2, BIRC2, BLTP2, BLVRB, BMAL1, BMI1, BOC, BOLA3, BRAF, BRAT1, BRD2, BRF1, BRMS1, BRPF1, BSDC1, BTBD19, BTBD3, BTF3, BTN3A1, BTN3A2, BTN3A3, BTNL9, BUD23, C14orf93, C19orf33, C1D, C1QTNF12, C1R, C1orf159, C1orf174, C1orf35, C21orf58, C2CD2L, C6orf136, C8G, C8orf33, C8orf58, C9orf72, CACNA2D2, CACNA2D3, CACNB3, CACNB4, CACTIN, CAD, CALB1, CALCOCO1, CALM3, CAMK1, CAMK2B, CAMKK1, CAMKV, CAPG, CAPN1, CAPN10, CAPN12, CAPN2, CAPRIN2, CARD19, CARD8, CARD9, CARM1, CARMIL2, CARMIL3, CARS1, CARS2, CASC3, CASKIN2, CASP2, CBARP, CBLB, CC2D1A, CC2D1B, CCAR2, CCDC125, CCDC136, CCDC14, CCDC150, CCDC157, CCDC159, CCDC17, CCDC180, CCDC183, CCDC24, CCDC28B, CCDC57, CCDC78, CCDC88A, CCDC88B, CCDC90B, CCDC9B, CCHCR1, CCNB2, CCNDBP1, CCNK, CCNL2, CCS, CCT8, CD151, CD164L2, CD19, CD276, CD37, CD46, CD55, CD72, CD74, CD79A, CD82, CD9, CDC23, CDC37, CDC40, CDC42SE1, CDC45, CDCA2, CDCA3, CDCA5, CDCA7, CDIN1, CDIPT, CDK10, CDK11A, CDK16, CDK18, CDK2, CDK20, CDK4, CDK5RAP3, CELF2, CELF3, CELSR2, CELSR3, CENATAC, CENPT, CENPV, CENPX, CEP128, CEP131, CEP170, CEP192, CEP350, CEP83, CEP95, CERS2, CERS4, CERT1, CETN2, CFAP119, CFAP157, CFAP20, CFAP298, CFAP410, CFAP69, CFAP70, CFB, CFP, CHCHD5, CHCHD7, CHD1L, CHD2, CHD4, CHD6, CHD8, CHID1, CHKB, CHMP2A, CHRD, CHRNA7, CHRNB1, CHTF18, CHTOP, CIAO1, CIAO3, CIBAR1, CIMAP3, CIRBP, CKB, CLCN2, CLCN3, CLCN7, CLEC16A, CLK1, CLK2, CLK3, CLK4, CLMN, CLN3, CLPP, CLPTM1L, CLTCL1, CLU, CLUH, CMYA5, CNBP, CNKSR1, CNNM3, CNOT3, CNPPD1, CNPY1, CNST, CNTN2, CNTROB, COASY, COCH, COG2, COG4, COL1A1, COL1A2, COL25A1, COL4A1, COL7A1, COL9A2, COL9A3, COLEC12, COMMD3, COMMD4, COMMD7, COMTD1, COP1, COPA, COPG1, COPS3, COPS5, COPS6, COQ10A, COQ6, COQ8A, COQ8B, CORO1A, CORO6, COX4I1, CPAMD8, CPLANE1, CPNE1, CPNE2, CPNE3, CPSF1, CPSF7, CPT1B, CRACR2B, CRB3, CREB3, CREB3L4, CREBRF, CREBZF, CRELD1, CRIP2, CRKL, CROCC, CRTC2, CSAG1, CSF3R, CSK, CSNK1D, CSNK1G2, CSNK2A1, CSRP1, CSTPP1, CTC1, CTCF, CTCFL, CTDNEP1, CTNNB1, CTPS1, CTSA, CTSF, CTSW, CTU2, CUEDC1, CUL3, CUL9, CUTA, CWC15, CXCL2, CXCL3, CXorf38, CYB5A, CYB5D1, CYB5R1, CYBA, CYP1A1, CYP27B1, CYP4V2, CYTH2, DACH2, DALRD3, DAP3, DAPK1, DARS2, DAXX, DAZAP2, DBF4B, DBN1, DBNL, DCAF11, DCAF13, DCAF15, DCTN1, DCTN2, DCXR, DDAH2, DDB2, DDIT3, DDR1, DDX11, DDX18, DDX19A, DDX23, DDX24, DDX27, DDX39A, DDX39B, DDX3X, DDX3Y, DDX41, DDX46, DDX47, DDX5, DDX51, DDX52, DDX55, DDX56, DECR2, DEDD, DEF8, DENND1C, DENND2B, DENND4B, DENND4C, DENND5A, DENND6B, DEPDC1, DERL2, DERL3, DET1, DFFB, DGAT1, DGCR2, DGCR8, DGKA, DGKZ, DHPS, DHRS1, DHRS12, DHRS2, DHRS4L2, DHX37, DHX38, DHX57, DHX8, DHX9, DIABLO, DKC1, DLG1, DLG3, DLG4, DMAC2, DMAP1, DMKN, DMPK, DMTN, DNAH1, DNAH10, DNAH11, DNAJA3, DNAJB12, DNAJB2, DNAJC11, DNAJC2, DNAJC4, DNASE1, DNHD1, DNM1, DNMT1, DOCK6, DOCK8, DOCK9, DPAGT1, DPEP1, DPF1, DPF2, DPH1, DPH7, DPM2, DPP3, DPP7, DPP9, DPY19L3, DRAP1, DRC12, DRC3, DRC4, DRG2, DSN1, DTX3, DUS1L, DUS3L, DUSP28, DUT, DVL1, DVL2, DVL3, DXO, DYNC1H1, DYNC1I2, DYNC1LI1, DYNC2H1, DYNLL1, DYRK1B, DZIP3, E2F4, E4F1, EBF4, ECEL1, ECH1, ECHDC2, ECI2, ECM1, ECSIT, EDC4, EDRF1, EED, EEF1A1, EEF1D, EEF2KMT, EEIG1, EFCAB12, EFCAB7, EFEMP2, EFHC1, EFNA1, EFTUD2, EGFL8, EGLN2, EHMT1, EHMT2, EIF1, EIF2A, EIF2B4, EIF2B5, EIF3B, EIF3C, EIF3D, EIF3M, EIF4A1, EIF4A2, EIF4G1, EIF4G2, EIF5, EIF5A, EIF6, ELAC2, ELF3, ELMO2, ELMOD3, ELOB, ELOVL1, ELP5, EMD, EME1, EME2, EMG1, EML2, EML3, EML6, ENDOV, ENO2, ENOSF1, ENPP2, ENTPD8, ENTREP1, EOGT, EPB41L2, EPB41L3, EPC1, EPCAM, EPHB6, EPN2, EPS8, EPS8L1, EPS8L2, EPSTI1, ERBB2, ERBB3, ERCC2, ERCC3, ERLIN1, ESPL1, ESPN, ESRP2, ESYT1, ETHE1, ETV1, ETV4, EWSR1, EXOC3, EXOC7, EXOSC10, EXOSC2, EXOSC8, EXOSC9, EYA1, EZH2, F11R, F12, FAAH, FADS3, FAF2, FAHD2A, FAHD2B, FAM131B, FAM133B, FAM135A, FAM219B, FAM234B, FAM241B, FAM3A, FAM50A, FAM76B, FANCA, FANCI, FARSA, FASTK, FASTKD3, FASTKD4, FBF1, FBL, FBRSL1, FBXL15, FBXL6, FBXL8, FBXO27, FBXO7, FBXO8, FBXO9, FBXW12, FBXW5, FCER2, FCGRT, FCHSD1, FCSK, FDX2, FDXR, FES, FGD3, FGFR1, FHIP2B, FIBP, FKBP2, FLAD1, FLII, FLNA, FLNB, FLOT1, FLT4, FMNL1, FMO5, FN1, FNBP1L, FNDC4, FOXP1, FOXP3, FRMD5, FSAF1, FSCN2, FSTL3, FTH1, FTSJ1, FTSJ3, FUS, FXR1, FXYD1, FXYD3, FXYD5, FZD6, FZR1, G6PC3, GABARAPL1, GABRD, GADD45B, GAK, GALE, GALK1, GALT, GAPDH, GARRE1, GATD3, GBA1, GBA2, GCA, GCDH, GCH1, GDI2, GDPD2, GDPD3, GET1, GET4, GFUS, GGA2, GGA3, GGH, GGNBP2, GGT1, GIGYF1, GINS4, GIT1, GLB1L3, GLG1, GLI2, GLS2, GLYCTK, GLYR1, GMFG, GMIP, GMPPA, GMPPB, GMPR2, GNAS, GNB2, GNB3, GNL3, GNPTG, GOLGA2, GON4L, GORASP1, GPAA1, GPAT3, GPAT4, GPATCH2L, GPATCH4, GPC1, GPD2, GPS1, GPS2, GRHL1, GRIN2C, GRINA, GRK2, GRM2, GRN, GRSF1, GSAP, GSDMB, GSDMD, GSS, GSTK1, GSTP1, GSTZ1, GTF2F1, GTF2H2, GTF2H2C, GTF2H4, GTF3C1, GTF3C2, GTPBP2, GTPBP3, GTPBP4, GUCY1A1, GUK1, H2AZ1, H3-3B, HAAO, HACL2, HADH, HADHA, HAGHL, HARS1, HARS2, HAT1, HAUS3, HAUS5, HAUS7, HAX1, HCFC1R1, HCN3, HDAC1, HDAC10, HDAC3, HDAC6, HDAC7, HDAC8, HDGF, HDLBP, HECTD3, HELLS, HELT, HELZ2, HEMK1, HERC5, HERPUD2, HEXA, HEXD, HGS, HID1, HIP1R, HIRIP3, HK1, HLA-A, HLA-C, HLA-DMA, HLA-DOA, HLA-DOB, HLA-F, HMBS, HMG20B, HMGA1, HMGN1, HMGN2, HMGXB3, HNRNPA1, HNRNPD, HNRNPH1, HNRNPH3, HNRNPL, HNRNPLL, HNRNPM, HNRNPU, HOOK2, HPD, HPS4, HRAS, HSD11B1L, HSD17B2, HSD17B4, HSDL1, HSF1, HSF4, HSH2D, HSP90B1, HSPA9, HSPBP1, HSPE1, HSPG2, HSPH1, HTRA2, HTT, HYOU1, IBTK, ICAM3, IDH3A, IDH3B, IDI1, IFFO1, IFI30, IFI44, IFRD2, IFT122, IFT140, IFT172, IFT22, IFT27, IFT43, IFT88, IGF2R, IGSF9, IKBKB, IL11RA, IL12A, IL17RB, IL17RC, IL1B, IL2RG, IL32, ILF2, ILF3, ILK, ILKAP, IMP4, IMPDH2, ING4, INO80E, INPP5J, INPPL1, INTS11, INTS3, INTS6, INTS6L, INTS8, INVS, IPO4, IQCC, IQCK, IQGAP3, IRAG2, IRAK1, IRF3, IRF7, IRF9, ISCU, ISYNA1, ITFG2, ITGA10, ITGA2B, ITGA3, ITGA5, ITGA7, ITGB1BP1, ITGB4, ITIH4, ITPRID2, ITSN1, ITSN2, IZUMO4, JAG1, JAML, JMJD7-PLA2G4B, JMJD8, JTB, KANK1, KANSL2, KAT6B, KAT8, KATNB1, KAZN, KCNAB3, KCNH2, KCNK7, KCNN4, KCP, KCTD19, KDM2B, KDM3A, KDM3B, KDM5B, KDM5C, KHDC4, KIAA1217, KIAA1671, KIF12, KIF1A, KIF22, KIFC2, KIZ, KLC2, KLF4, KLF6, KLF8, KLHDC2, KLHDC4, KLHDC9, KLHL21, KLHL35, KLK1, KLK11, KLK4, KMT2D, KMT5C, KPNA5, KRI1, KRIT1, KRT18, KRT8, KRTCAP2, KTN1, L3MBTL1, L3MBTL2, LAIR1, LAMA1, LAMA4, LAMB2, LAMP1, LARGE2, LARP1B, LARP4B, LAT, LDAH, LDHD, LDLRAP1, LEMD2, LEMD3, LFNG, LGALS9, LIG3, LILRB2, LIMD2, LIME1, LIMS2, LIN37, LLGL1, LLGL2, LMBR1L, LMF2, LMLN, LMNA, LMNTD2, LMO2, LOC102724159, LOC102724594, LONP1, LPCAT3, LPCAT4, LRCH4, LRP1, LRRC41, LRRC46, LRRC51, LRRC57, LSM7, LSR, LSS, LST1, LTA4H, LTBR, LTC4S, LTK, LUC7L, LY6G6D, LYPD3, LYPLA2, LZTFL1, LZTR1, LZTS3, MACF1, MAD2L2, MAEA, MAF1, MAGEA10, MAGED1, MAGED2, MAGED4B, MAGIX, MAGOHB, MAMDC4, MAN2A2, MAN2B1, MAN2C1, MANBA, MANSC1, MAP2K2, MAP2K7, MAP3K1, MAP3K12, MAP3K14, MAP3K6, MAP3K7, MAP4K1, MAP4K2, MAP7D1, MAPK10, MAPK12, MAPK15, MAPK7, MAPK8IP3, MAPKBP1, MARCHF6, MARF1, MARS1, MAST2, MAT2A, MAT2B, MATR3, MAU2, MBD1, MBD6, MCAM, MCM10, MCM3AP, MCM7, MCM9, MCOLN1, MCRIP2, MCRS1, MDGA1, MDK, MECR, MED1, MED12, MED13L, MED15, MED16, MED17, MED22, MED23, MED25, MED8, MEGF6, MEN1, MEOX1, METTL17, METTL23, METTL25B, METTL2B, METTL3, METTL4, METTL5, MFAP2, MFAP4, MFF, MFN1, MFSD2A, MFSD8, MGAT4B, MIB2, MICAL1, MICALL2, MICU2, MIF4GD, MIIP, MINK1, MITD1, MKNK2, MKRN1, MLF2, MLST8, MLX, MLXIP, MLXIPL, MMAB, MMP11, MMP23B, MMS19, MMS22L, MOB2, MOCS2, MOGS, MOK, MORF4L1, MOSPD3, MOV10, MPDU1, MPDZ, MPP2, MPPE1, MPV17, MRNIP, MROH1, MROH6, MRPL2, MRPL20, MRPL28, MRPL4, MRPL52, MRPS18A, MRPS22, MRPS24, MSH5, MSL1, MSL3, MSRB1, MST1, MSTO1, MT1X, MT2A, MTA1, MTA2, MTCH1, MTF2, MTG1, MTHFD1, MTHFR, MTMR11, MTO1, MTUS1, MTX1, MUS81, MUTYH, MVD, MXD3, MXRA8, MYBBP1A, MYD88, MYEOV, MYL6, MYL6B, MYO15A, MYO15B, MYO18A, MYO1F, MYO1G, MYO7A, MYO9B, MYRF, MZF1, NAA10, NAA25, NAA40, NAALAD2, NABP2, NACA, NADSYN1, NAGA, NAGK, NAGPA, NAGS, NAPA, NAPEPLD, NAPRT, NARF, NARS1, NAT9, NBEAL2, NBPF12, NBPF14, NBPF26, NBPF9, NCAPD2, NCAPG2, NCAPH2, NCF1, NCF4, NCK1, NCKIPSD, NCLN, NCOR2, NDEL1, NDRG2, NDRG4, NDUFA10, NDUFAF7, NDUFB10, NDUFS2, NDUFS3, NDUFS7, NDUFV1, NECAB3, NECAP1, NECAP2, NEDD1, NEIL1, NEIL2, NEK8, NEK9, NELFCD, NELFE, NELL2, NEMF, NEU1, NEURL4, NF1, NF2, NFATC4, NFE2L1, NFKB2, NFKBIA, NFKBID, NFKBIZ, NGDN, NICN1, NID2, NIP7, NISCH, NIT1, NIT2, NKG7, NKIRAS2, NKTR, NLK, NLRC5, NME3, NME4, NMRAL1, NMRK1, NOC3L, NOL11, NOL3, NOL6, NOL8, NOMO1, NONO, NOP16, NOP2, NOP53, NOP56, NOSIP, NOTCH4, NOTUM, NPAS2, NPC1, NPEPPS, NPHP1, NPHP3, NPHP4, NPIPA1, NPIPB4, NPR2, NPRL2, NR1H2, NR1H3, NR2C1, NR2C2, NR2C2AP, NR3C1, NRBP2, NSD1, NSG1, NSMAF, NSMCE1, NSMF, NSUN5, NT5C, NT5C3B, NT5DC2, NTRK1, NUBP2, NUCB1, NUCLEOLIN, NUDT17, NUDT22, NUDT5, NUDT8, NUMA1, NUP160, NUP35, NUP54, NUP62, NUP85, NUP88, NXF1, OAZ1, OBSL1, OCEL1, OCIAD2, OGFOD2, OGG1, OGT, OLFML3, ORC2, ORMDL1, OS9, OSBPL2, OSBPL7, OSGEP, OSGEPL1, OST4, OTUB1, OTUD5, OVGP1, OXA1L, OXSM, P2RX2, P2RX4, P3H1, P3H3, P4HA2, P4HTM, PA2G4, PABIR3, PABPC1, PABPC4, PACS2, PADI2, PAF1, PAN2, PAQR6, PARN, PARP1, PARP9, PAX6, PAXX, PBXIP1, PCBP2, PCBP4, PCCB, PCK2, PCNX2, PCSK4, PCSK7, PCYT1A, PCYT1B, PCYT2, PDCD2L, PDCD6, PDE1B, PDE4A, PDE4DIP, PDGFC, PDHB, PDIA2, PDLIM4, PDPR, PDXDC1, PDZD11, PDZD7, PELP1, PER1, PEX1, PFAS, PFDN5, PFKL, PFKM, PGAP1, PGAP2, PGAP3, PGGHG, PHAF1, PHB2, PHF1, PHF12, PHF19, PHF7, PHGDH, PHIP, PHKG2, PHLDB1, PHPT1, PHYHD1, PI4KA, PIANP, PIAS3, PICK1, PIDD1, PIEZO1, PIGA, PIGO, PIGQ, PIGS, PIGT, PIH1D1, PIK3R5, PILRB, PIN1, PINK1, PIP4K2C, PIP4P1, PIP5KL1, PISD, PITPNM1, PITRM1, PKD1, PKD2, PKN1, PLA2G4B, PLCB2, PLCD1, PLCD4, PLD2, PLD3, PLEKHA1, PLEKHA7, PLEKHG3, PLEKHG4, PLEKHG5, PLEKHH2, PLEKHJ1, PLEKHM2, PLK3, PLOD3, PLPBP, PLPP5, PLPPR3, PLSCR1, PLSCR3, PLXDC1, PLXNB1, PLXNB2, PMFBP1, PML, PMM1, PMPCA, PNCK, PNISR, PNKP, PNP, PNPLA2, PNPLA6, PNPLA7, PNPO, PNPT1, PODXL, POFUT2, POGLUT2, POGZ, POLD1, POLE3, POLG, POLK, POLL, POLM, POLR1C, POLR2E, POLR2I, POLR3C, POLR3GL, POLRMT, POMGNT1, POMT1, POMT2, POP5, POR, PORCN, PPFIA4, PPIA, PPIE, PPIL2, PPM1M, PPME1, PPOX, PPP1CA, PPP1R12C, PPP1R16A, PPP1R35, PPP1R7, PPP1R8, PPP2CB, PPP2R1B, PPP2R2A, PPP2R2D, PPP2R3B, PPP4C, PPP5C, PPT1, PQBP1, PRAM1, PRAME, PRC1, PRDM5, PREB, PREX1, PRG2, PRICKLE3, PRICKLE4, PRIM1, PRKAG1, PRKAG2, PRKCSH, PRMT2, PRMT5, PRODH, PROSER3, PRP4K, PRPF31, PRPF38B, PRPF39, PRPF40B, PRR11, PRR14, PRR29, PRR5, PRRC2A, PRRG2, PRX, PSD4, PSMA1, PSMA4, PSMB10, PSMB4, PSMC1, PSMC3IP, PSMC4, PSMC5, PSMD10, PSMD11, PSMD12, PSMD13, PSMD2, PSMD4, PSMD8, PSME1, PSME2, PSRC1, PTBP1, PTCD3, PTCH1, PTDSS2, PTGES2, PTGR2, PTK7, PTMA, PTP4A3, PTPN18, PTPN21, PTPN6, PTPRF, PTPRM, PTPRS, PTTG1, PWP2, PWWP3A, PXDN, PYCR1, PYCR2, QARS1, QKI, QRICH1, QTRT1, R3HCC1, RAB11FIP1, RAB15, RAB24, RAB26, RAB34, RAB3IP, RAB4B, RABGGTA, RABGGTB, RABL6, RACK1, RAD17, RAD23A, RAD50, RAD51D, RAD52, RAD54L2, RAD9A, RALGAPA1, RALGDS, RAN, RANBP1, RANBP3, RANGRF, RAP1GAP, RAPGEF3, RASAL1, RASGRP2, RASL10A, RASSF4, RASSF7, RAVER1, RBBP7, RBCK1, RBM25, RBM3, RBM33, RBM39, RBM41, RBM45, RBM5, RBM6, RBM8A, RBMX, RC3H2, RCCD1, RCHY1, REC8, RELA, RELB, RELL2, RELT, RENBP, REPS1, RETREG2, REV1, REX1BD, REXO2, RFNG, RGL2, RGP1, RGS12, RGS2, RGS4, RHBDF1, RHBDF2, RHBG, RHOC, RHOT2, RHPN1, RIN3, RIOK1, RIOK3, RIPOR1, RLIG1, RMC1, RMND5B, RMP64, RNASEH2A, RNASEH2B, RNASEH2C, RNASEK, RND1, RNF10, RNF103, RNF123, RNF126, RNF167, RNF181, RNF185, RNF207, RNF213, RNF214, RNF215, RNF220, RNF25, RNF40, RNF44, RNH1, RNPC3, RNPEPL1, ROBO3, ROMO1, RPAIN, RPAP1, RPGR, RPL10, RPL10A, RPL11, RPL12, RPL13, RPL13A, RPL14, RPL15, RPL17, RPL18, RPL18A, RPL19, RPL23, RPL27, RPL28, RPL3, RPL30, RPL31, RPL37A, RPL38, RPL4, RPL7A, RPL8, RPL9, RPLP0, RPLP1, RPP21, RPP30, RPRD1A, RPS10, RPS11, RPS13, RPS15, RPS15A, RPS16, RPS17, RPS18, RPS2, RPS20, RPS23, RPS24, RPS26, RPS27, RPS27A, RPS27L, RPS28, RPS3, RPS4X, RPS6KB1, RPS6KB2, RPS6KL1, RPS7, RPS9, RPSA, RRAS, RREB1, RRM2, RRP12, RRP8, RSKR, RSRC2, RSRP1, RTF2, RTTN, RUFY1, RUNDC3A, RUSC1, RUVBL2, RWDD2B, S100A13, SAFB, SALL3, SAMD4A, SAMD8, SAMHD1, SAP30BP, SARM1, SART1, SASS6, SAT2, SBF1, SBNO2, SCAMP2, SCARB1, SCARB2, SCARF1, SCART1, SCHIP1, SCLY, SCN1B, SCNN1D, SCRIB, SCRN2, SCYL1, SDC3, SDK1, SEC13, SEC14L1, SEC14L2, SEC23A, SEC24C, SEC31B, SELENBP1, SELENOM, SELENOP, SELENOS, SEMA3B, SEMA4B, SEPTIN3, SEPTIN4, SEPTIN5, SEPTIN7, SERAC1, SERHL2, SETD4, SETD5, SETD6, SETDB1, SETMAR, SF1, SF3A2, SF3B1, SFI1, SFT2D1, SGCE, SGK1, SGSM2, SGSM3, SH2D3A, SH3BP2, SHFL, SHISA5, SHKBP1, SHMT2, SHPRH, SIDT2, SIGMAR1, SIPA1L1, SIRT2, SIRT6, SIRT7, SKIC2, SKIC3, SLAIN2, SLC10A3, SLC12A4, SLC17A9, SLC20A1, SLC22A23, SLC22A5, SLC25A1, SLC25A11, SLC25A3, SLC25A30, SLC25A37, SLC25A39, SLC25A45, SLC26A6, SLC27A1, SLC29A1, SLC2A11, SLC2A4RG, SLC2A6, SLC33A1, SLC33A2, SLC35A1, SLC35A5, SLC35B1, SLC35H1, SLC37A4, SLC38A7, SLC38A9, SLC39A9, SLC3A2, SLC41A3, SLC44A2, SLC47A1, SLC48A1, SLC4A11, SLC4A2, SLC52A2, SLC5A6, SLC66A1, SLC6A8, SLC6A9, SLC75A1, SLC7A6, SLC7A6OS, SLC9A5, SLC9A6, SLCO1A2, SLU7, SLX4, SMAD3, SMARCA1, SMARCB1, SMARCC2, SMARCD3, SMARCE1, SMC4, SMIM15, SMIM43, SMOX, SMPD4, SMTN, SMYD2, SNAP23, SNCB, SNRNP25, SNRNP48, SNRPA1, SNRPE, SNX15, SNX16, SNX17, SNX22, SNX27, SNX32, SOCS2, SORBS3, SP140L, SPACA6, SPAG4, SPAG5, SPAG7, SPAG8, SPATA20, SPATA7, SPECC1L, SPEF1, SPEF2, SPEG, SPG7, SPHK1, SPIN3, SPINT2, SPMIP5, SPNS2, SPOCD1, SPRYD3, SPSB3, SPTAN1, SRA1, SREK1, SRP14, SRRM1, SRRM2, SRSF1, SRSF4, SRSF5, SRSF7, SSB, SSBP4, SSH3, SSR4, SSRP1, SSX2IP, ST3GAL1, ST3GAL5, STAR, STARD3, STARD3NL, STARD5, STARD9, STAT2, STAT5B, STAT6, STEAP2, STIL, STING1, STK11, STK16, STK31, STK40, STMN1, STOML2, STRADA, STRIP1, STRN4, STUB1, STX10, STX16, STX18, STX4, STXBP2, SUGP2, SULF2, SUN1, SUN2, SUOX, SUPT6H, SUPT7L, SYMPK, SYNE1, SYNE2, SYNE3, SYTL1, SYTL3, SYVN1, SZT2, TAB3, TACO1, TAF15, TAF1C, TAF1D, TAF6, TAFAZZIN, TAMM41, TANC1, TAP1, TARDBP, TASOR2, TATDN1, TBC1D10A, TBC1D20, TBC1D25, TBCA, TBCE, TBK1, TBL3, TCAIM, TCEA2, TCEAL4, TCF3, TCF4, TCF7, TCIRG1, TCOF1, TDG, TDRKH, TECR, TECTA, TEDC2, TEFM, TEKT2, TEKT3, TEPSIN, TERF2, TFAP2A, TFAP4, TFPI, TFR2, TGFB1I1, TGFBI, THADA, THAP7, THEMIS2, THOC1, THOC6, THOP1, THRAP3, TIAL1, TIMCC, TIMELESS, TIMM10B, TIMM17B, TIMM21, TINF2, TJAP1, TJP2, TKFC, TKT, TLE2, TLN2, TM4SF1, TM7SF2, TMC6, TMC8, TMED9, TMEM107, TMEM116, TMEM120A, TMEM132A, TMEM138, TMEM141, TMEM147, TMEM150A, TMEM161A, TMEM161B, TMEM168, TMEM175, TMEM185A, TMEM191B, TMEM191C, TMEM205, TMEM208, TMEM214, TMEM218, TMEM222, TMEM234, TMEM25, TMEM250, TMEM259, TMEM33, TMEM41B, TMEM52, TMEM59L, TMEM79, TMEM80, TMEM8B, TMEM91, TMEM94, TMEM98, TMSB4X, TMTC4, TMUB2, TMX2, TNFAIP2, TNFRSF10B, TNFRSF14, TNFRSF25, TNFRSF4, TNRC6A, TNS1, TNS2, TNS3, TOGARAM2, TONSL, TOP3B, TOX4, TP53, TPCN1, TPM1, TPM2, TPM3, TPP1, TPP2, TPPP3, TPR, TPT1, TRA2A, TRABD, TRAF4, TRAPPC11, TRAPPC13, TRAPPC2L, TRAPPC4, TRAPPC6B, TRIM16, TRIM27, TRIM28, TRIM33, TRIM41, TRIM6, TRIM66, TRIM69, TRIP10, TRIP6, TRMT1, TRMT112, TRMT13, TRMT2B, TRMT6, TRMU, TRNAU1AP, TRO, TROAP, TRPM4, TRPM7, TRPT1, TRPV1, TSC1, TSC2, TSEN2, TSEN54, TSLIG2, TSLIG3C, TSNAXIP1, TSPAN17, TSPAN31, TSPAN32, TSPAN4, TSPYL2, TSTD1, TTC12, TTC14, TTC19, TTC23, TTC3, TTC31, TTC5, TTC8, TTLL3, TUBA1A, TUBA1B, TUBA4A, TUBB6, TUBGCP4, TUBGCP6, TXNRD2, TYMP, TYROBP, U2AF1, U2AF1L4, UAP1L1, UBA5, UBA52, UBE2D3, UBE2Q1, UBE2T, UBE2V1, UBE3A, UBL5, UBQLN1, UBR1, UBXN1, UBXN11, UBXN4, UBXN6, UCHL1, UCK1, UCKL1, UFD1, UGP2, UHMK1, ULK2, ULK3, UNC119, UNC45A, UNC50, UNC93B1, UPF1, UQCRC1, UQCRQ, URM1, UROD, USE1, USF2, USP11, USP14, USP15, USP16, USP2, USP20, USP21, USP34, USP39, USP42, USP5, VAMP1, VARS1, VARS2, VASH2, VCP, VDAC2, VILL, VIM, VMA12, VPS11, VPS13B, VPS13D, VPS16, VPS26C, VPS28, VPS37A, VPS51, VPS52, VWCE, WAC, WBP1, WDR11, WDR12, WDR13, WDR19, WDR24, WDR45, WDR46, WDR48, WDR55, WDR6, WDR62, WDR70, WDR73, WDR74, WDR81, WDR83, WDR90, WDTC1, WHR1, WRAP53, WWP2, XAB2, XBP1, XPNPEP1, XPO1, XPOT, XRCC1, YBX2, YBX3, YDJC, YIF1A, YIF1B, YIPF3, YJU2B, YWHAB, ZBTB17, ZBTB21, ZBTB35, ZC3H11A, ZC3H14, ZC3H18, ZCCHC18, ZCCHC8, ZDHHC12, ZDHHC13, ZDHHC23, ZDHHC4, ZDHHC5, ZFAND1, ZFAND2B, ZFC3H1, ZFP69B, ZFPL1, ZFYVE19, ZFYVE26, ZGPAT, ZKSCAN1, ZMIZ2, ZMYM2, ZMYM3, ZMYM5, ZMYND15, ZNF10, ZNF12, ZNF160, ZNF181, ZNF226, ZNF232, ZNF248, ZNF266, ZNF276, ZNF3, ZNF317, ZNF333, ZNF34, ZNF383, ZNF419, ZNF438, ZNF446, ZNF517, ZNF577, ZNF593, ZNF598, ZNF649, ZNF653, ZNF655, ZNF692, ZNF7, ZNF711, ZNF76, ZNF789, ZNG1A, ZNHIT6, ZSCAN2, ZSCAN21, ZSCAN25, ZSWIM7, ZSWIM8, ZWINT, ZYX, ZZZ3
